Gene lists read by software from the paper's tables and supplementary files (Rummagene). Names were converted to human gene symbols, whatever the organism studied; row order is not kept.

Genes (8): RPS6KB1 COX5B MSH2 ATR ATM FBXW7 XRCC4 ATP5PO
Column: mmc1.docx-4-Unnamed_0
Caption: Multimedia component 1

Paper: PMC9692029
